Paper: PMC5356414
Source: Rummagene, which extracts columns of genes from supplementary tables. Genes are given as human symbols even where the study used another organism, and not in the table's order.

Column: 12885_2017_3187_MOESM1_ESM.xlsx-Sheet1-Unnamed_2
Genes (14): KATNAL1 TMEM160 CORO1C GAPDH NHERF2 PUDP TYW3 LMLN SLAIN2 HIPK3 YBX1 KRTAP2-3 IFI6 CALD1
